Paper: PMC5403533
Source: Rummagene, which extracts columns of genes from supplementary tables. Genes are given as human symbols even where the study used another organism, and not in the table's order.

Column: ijo-50-05-1579.nxml--Primers
Genes (7): ALK, CCDC6, EGFR, EML4, KIF5B, KRAS, RET
